Paper: PMC8586352
Source: Rummagene, which extracts columns of genes from supplementary tables. Genes are given as human symbols even where the study used another organism, and not in the table's order.

Column: 41467_2021_26867_MOESM4_ESM.txt--GENE
Caption: Common tumor suppressor genes PTEN and TP53 were observed in ~**2**  Supplementary Data S2
Genes (116): SETD1B KEAP1 SETD2 ATRX PTEN KDM5C RUNX1 FOXO1 CHD2 SH2B3 PTPRD SMARCA4 STAG2 CASP8 BCL10 ARHGEF12 TGFBR2 DNMT3A LZTR1 TSC2 CEBPA IRF4 PRF1 TRIM33 CUX1 IKZF1 WT1 EZH2 PBRM1 CDKN2A EPAS1 APC SMARCE1 CBFB PRKAR1A BMPR1A NCOR1 UBR5 ARNT MYH9 SUZ12 NF1 NOTCH1 MED12 ARID1A ZNRF3 RB1 CYLD SPEN AMER1 NF2 BAX CDKN1B TSC1 SUFU RHOA BTG1 SMARCD1 CDKN2C CNBP AXIN1 FUS LRIG3 ACVR2A CHEK2 TP53 ZBTB16 CIC KDM6A DAXX CDKN1A SMAD3 PIK3R1 CDH1 PPP2R1A QKI TCF3 STK11 ETV6 ARID2 FLCN EP300 MEN1 NOTCH2 TBL1XR1 PALB2 CUL3 MAP2K4 SOCS1 ABI1 PTPN13 PRDM1 KLF6 FBXW7 PTPRK FOXO3 TNFAIP3 KMT2C CREBBP CBL BCORL1 CPEB3 CIITA FBXO11 CCDC6 BAP1 BCOR CCNC JAK1 SMAD4 DDX3X PTPRC KMT2D CCNB1IP1 TENT5C ATM

Column: 41467_2021_26867_MOESM8_ESM.txt--GENE
Caption: at 14 and 21 days after transduction with a five-day puromycin selection (Supplementary Data **6**)  Supplementary Data S6
Genes (99): PSTK PTDSS1 FABP3 PC CRLS1 PDSS1 LPCAT3 HMGCS1 CHP1 GOT1 PGP SQLE SREBF1 PPARD SLC7A11 PMVK SLC25A11 GPAT2 MYB AGPAT1 SLC1A5 SREBF2 TP53 IDH1 NDUFA8 FASN PEX6 GPAM ME2 CPT1A MPC1 UBE2G2 LDLR SCAP TBC1D20 TMEM41A SLC27A3 GPX4 FABP6 RXRA ACLY AGPAT2 GOT2 ACACA MDH1 SLC27A4 GLS PISD TSC1 PLPP2 HMGCR IRF8 ACO1 PLPP1 CAPN3 CDIPT SLC27A5 MBTPS1 SLC27A1 IDI2 GPAT4 SYVN1 RAB3GAP1 DERL2 PTEN IDH2 GPAT3 PPARG GPI GLS2 IDI1 CYB5B ACAT1 SEPSECS RAB18 SPRING1 G6PD CDS2 GLUD1 PGD FABP5 MDH2 PTDSS2 ME1 SLC27A2 SLC3A2 GSR NDUFS5 PDSS2 CPT2 ACSL4 PEX26 ACACB KEAP1 MLYCD AMFR SCD PPARA RXRB

Column: 41467_2021_26867_MOESM9_ESM.csv--gene_a
Caption: and 21 days after transduction with a five-day puromycin selection (Supplementary Data 6 and **7**)  Supplementary Data S7
Genes (107): HMGCR GLUD1 PLPP1 TMEM41A GPAM ACO1 ACAT1 MDH1 PISD MBTPS1 SYVN1 RXRB MDH2 CHP1 SPRING1 CXorf66 PMVK PDSS1 SLC27A4 PGD ACSL4 PC GPAT3 SEPSECS GPX6 GOT2 PGP SLC27A2 SQLE PPARA IDI2 NDUFA8 GOT1 GSR CYB5B PPARG NDST4 ACACA MPC1 IDI1 G6PD ME1 PSTK SLC27A5 FABP5 GPX4 GLS CDIPT SREBF2 GLS2 ACACB CPT1A TP53 GPAT4 SLC25A11 PTDSS1 SLC27A3 SLC36A3 RAX RAB3GAP1 IDH1 PPARD IRF8 PTDSS2 RXRA AGPAT2 NDUFS5 FASN LDLR AGPAT1 AMFR CPT2 SCD PTEN KEAP1 CDS2 SCAP PLPP2 SLC7A11 DERL2 SLC1A5 OPN5 PEX26 MYB GSX2 PEX6 TSSK1B SLC3A2 GPI GPAT2 HMGCS1 SREBF1 TBC1D20 ACLY PRSS37 IDH2 CAPN3 SLC27A1 LPCAT3 CRLS1 PDSS2 ME2 TSC1 FABP3 MLYCD FABP6 RAB18

Column: 41467_2021_26867_MOESM9_ESM.csv--gene_b
Caption: and 21 days after transduction with a five-day puromycin selection (Supplementary Data 6 and **7**)  Supplementary Data S7
Genes (108): CDIPT ACSL4 CPT1A ACO1 MBTPS1 SLC27A1 CXorf66 PPARA GLUD1 SLC25A11 ACLY SLC27A4 SLC27A5 IDI2 RXRA TBC1D20 KEAP1 GOT1 ME1 SREBF2 SLC27A3 PLPP2 GPX6 IDH1 PSTK PMVK RXRB FABP5 SLC1A5 MYB ACACB GSX2 CRLS1 PTEN OPN5 GPAT3 GPAT2 TSC1 PPARG GPAT4 GPX4 MPC1 NDUFA8 TSSK1B NDST4 AMFR PRSS37 SLC3A2 SCD PC ACACA SLC27A2 SQLE CHP1 G6PD TMEM41A PDSS2 GPI ME2 SLC36A3 GLS2 PTDSS2 TP53 DERL2 ACAT1 IRF8 IDI1 PISD SCAP MDH2 MDH1 SYVN1 CAPN3 GOT2 CPT2 CYB5B FABP3 CDS2 LPCAT3 PTDSS1 MLYCD AGPAT1 HMGCR PEX26 RAB18 GLS PGD GPAM SPRING1 PPARD RAB3GAP1 PLPP1 GSR UBE2G2 FABP6 PDSS1 AGPAT2 RAX PEX6 HMGCS1 LDLR FASN SLC7A11 IDH2 SREBF1 PGP NDUFS5 SEPSECS

Column: 41467_2021_26867_MOESM5_ESM.csv--GENE1
Caption: The modularity of mTOR regulators and TP5**3**  Supplementary Data S3
Genes (109): CAB39 TGFBR1 IRF9 NPRL2 MBD1 TP53 SMAP2 MNT FLCN JADE2 PSENEN PPM1F NCSTN BICRA KCTD5 SUPT7L BIRC6 MED23 FRYL BRD9 TADA2B IRF3 CYRIB CRYBG1 RLIM TRAF2 KEAP1 CENPQ DMRT2 KDM6B SUPT20H PLEKHA1 TAF5L H4C9 NSD3 MBD2 EIF2AK2 AMOTL2 AMBRA1 LATS2 NF2 IFNAR2 AHR INPPL1 PTEN MAP4K4 RBP2 ARNT ACACA SLC44A5 ARHGAP35 CUL5 LZTR1 TP53BP1 DEPDC5 NRP1 IGFL1 CHEK2 HMGN5 KDM5B PTPN14 TADA1 SAP30L EPHA2 APC CENPM TSC1 CHP1 AJUBA MAPK8 CCDC6 JAK1 MED19 RNF146 CENPO CDKN2A ZBTB16 IDO1 PTPN12 KDM5C KIRREL1 FASN STAT2 ARID2 PAXIP1 GPI IFNAR1 CDKN1A GPAT4 BAX RBPMS ARIH2 SKOR2 PDCD10 CERS6 TAOK1 PAWR CTNNA1 DYRK1B GNA13 HR SND1 CAND1 PTGS2 CBFB PDHA1 USP11 ATM NF1

Column: 41467_2021_26867_MOESM5_ESM.csv--GENE2
Caption: The modularity of mTOR regulators and TP5**3**  Supplementary Data S3
Genes (107): SUPT7L CUL5 BICRA PLXNA1 NSD3 RUNX1 SMARCD1 SPRED2 CERS6 FLCN IRF9 JADE2 RBP2 SAV1 TSC2 TRAF3 CCDC6 TYK2 TGFBR1 UBE2F TBC1D1 TGFBR2 MAPK8 FBXO42 PDHB BRD9 CENPQ KEAP1 GPI PMAIP1 KIRREL1 IFNAR2 CAND1 MBD2 ROCK2 TSC1 TAF5L RB1 NF1 FRYL CHP1 TXNRD1 RNF146 SPRED1 PTPN14 ARNT RBPMS JAK1 PPM1F STAT2 DYRK1B MAP4K4 SMAP2 SKOR2 IGFL1 KCTD5 STING1 NRP1 SS18 NPRL2 TP53 PFKP ZNF611 FASN PBRM1 HMGN5 RASA1 PTEN KDM6B TP53BP1 KDM5B PCGF1 RLIM NF2 CHEK2 PLEKHH3 LATS2 MED23 TAF6L ARHGAP35 MBD1 CTNND1 HR ZFPM2 PDCD10 STAG2 TADA1 ZBTB16 SND1 STK24 IDO1 TADA2B SAP30L PTGS2 PSENEN PIK3R1 LILRA6 SUPT20H USP28 USP22 USP11 CDKN1A GPAT4 RIC8A AMOTL2 TAOK1 KDM5C

Column: 41467_2021_26867_MOESM7_ESM.xlsx-Cas12_FASN_library-GENE_1
Caption: and a recent genetic interaction study60. Additional query genes include control tumor suppressor genes TP**5**  Supplementary Data S5
Genes (127): FAM50B NOL6 CXorf66 WDR43 PSMA7 RPA1 DPAGT1 DGAT2L6 ACACA RPL8 AARS1 KLK12 MYC KIF11 LUC7L3 BCL2L1 MAPK3 DDX20 FGF4 FMR1NB HTR5A SPRING1 TP53 SMARCA2 NCKAP1L GFRAL ATP6V1A BPIFB6 BUD31 TBXT CCT2 SERPINB12 SERPINA7 SREBF1 RS1 PRSS37 NCKAP1 OPN5 EIF6 ERCC2 GABRA1 IMP3 ECD SF3B3 PNPLA5 RAX SPEM1 FASN TONSL DHX15 CLDN17 GSX2 BMP15 TUBGCP2 DMXL2 FAM50A CST9 UBQLN3 POLR3C CCT7 NUP133 GLRA2 PPP3R2 EIF2S1 DMXL1 GPR50 NDST4 STAG1 ARCN1 POLR2E ARID1B PDILT DHX8 C8B GPX6 WDR3 PSMG3 VCP TEX55 SMARCA4 NELFB TSSK1B PHB2 APOBEC1 RXFP3 SLC36A3 PRPF19 PARP1 POLR2B CPSF3 BRCA1 MEP1A DSPP LTO1 HDAC2 PTEN RD3 CDX4 TPH2 SRSF2 GTF2B SPC24 CKAP5 GPX4 RCC1 RNF17 HDAC1 STAG2 ARID1A LAS1L CDC16 CLRN1 RPS5 DDOST MCL1 RABGGTB POLR1C TKTL2 ADH7 PSTK F13B KCNK10 SLC13A1 MAPK1 TRPC7 SNRNP25 PLA2G2F

Column: 41467_2021_26867_MOESM7_ESM.xlsx-Cas12_FASN_library-GENE_2
Caption: and a recent genetic interaction study60. Additional query genes include control tumor suppressor genes TP**5**  Supplementary Data S5
Genes (134): GLS2 SLC27A2 SLC36A3 NDUFA8 RAB18 GPX6 MDH2 SLC25A11 BMP15 CHP1 ACLY RXFP3 RAX DMXL1 TSSK1B FABP6 OPN5 CXorf66 HDAC1 BRCA1 PPARD MLYCD IDI2 SPRING1 PTDSS1 RXRA SREBF1 NDUFS5 UBE2G2 FAM50A IDH1 ARID1B CRLS1 HDAC2 SLC1A5 PGD SYVN1 GSX2 GPI GPAM G6PD TEX55 SQLE SLC27A5 DMXL2 CAPN3 ME1 NCKAP1L AMFR ME2 TP53 PDSS2 IDI1 NCKAP1 BCL2L1 GSR CPT1A RAB3GAP1 TMEM41A PTDSS2 PC CDS2 CYB5B MAPK1 PMVK LDLR TBC1D20 HMGCS1 GLUD1 SLC7A11 MAPK3 GPAT3 ACAT1 SMARCA2 PEX6 FABP3 DERL2 ACACB GPX4 HMGCR FABP5 RNF17 PGP ARID1A ACSL4 FAM50B MYB GLS PPP3R2 NDST4 IDH2 AGPAT1 PEX26 SLC27A4 SEPSECS MPC1 PISD SREBF2 MDH1 KEAP1 SCD ACO1 CPT2 GOT2 PPARA IRF8 GOT1 LPCAT3 PLPP2 RXRB PPARG PRSS37 FASN PSTK ACACA SLC27A1 MBTPS1 SLC3A2 MCL1 TSC1 SMARCA4 PARP1 GPAT2 STAG2 PDSS1 AGPAT2 PLPP1 CDIPT GLRA2 SCAP SLC27A3 STAG1 GPAT4 PTEN

Column: 41467_2021_26867_MOESM6_ESM.xlsx-Sheet1-Gene
Caption: SREBF1, anticorrelated with the FAS cluster in the differential network analysis, and uncharacterized gene c12orf**4**  Supplementary Data S4
Genes (98): IDI2 PPARA IDH2 SLC27A5 GPAM DERL2 GLS2 SLC27A2 PTDSS2 SLC27A1 SYVN1 PDSS2 LPCAT3 RAB18 SLC3A2 SQLE ME1 IRF8 PPARD SCAP MLYCD PTDSS1 CDS2 LDLR ME2 GLUD1 ACO1 SREBF2 PEX26 SREBF1 AGPAT1 PSTK FASN CHP1 ACSL4 MDH2 FABP3 TP53 SEPSECS SLC27A4 GOT1 MBTPS1 CPT1A HMGCS1 PGD NDUFS5 PMVK AMFR SLC27A3 PTEN NDUFA8 GLS MYB GSR SLC25A11 PLPP1 ACACB TSC1 PPARG SLC7A11 IDI1 IDH1 TMEM41A ACACA MPC1 AGPAT2 GPAT3 ACAT1 CYB5B PDSS1 UBE2G2 PLPP2 CAPN3 FABP5 FABP6 RAB3GAP1 SCD G6PD HMGCR PGP TBC1D20 GPAT2 ACLY PEX6 RXRB MDH1 GPI GPAT4 RXRA PISD SLC1A5 CPT2 PC KEAP1 CDIPT CRLS1 GPX4 GOT2
